Paper: PMC5821468
Source: Rummagene, which extracts columns of genes from supplementary tables. Genes are given as human symbols even where the study used another organism, and not in the table's order.

Column: v1.xml-Table_1-Gene_mutated
Genes (26): AK2, AP3B1, CD40LG, CLPB, CSF3R, CXCR2, CXCR4, EIF2AK3, ELANE, G6PC3, GATA2, GFI1, HAX1, JAGN1, LAMTOR2, LYST, RAB27A, SBDS, SLC37A4, STK4, TCIRG1, TCN2, USB1, VPS13B, VPS45, WAS

Column: v1.xml-Table_2-Gene
Genes (25): AK2, AP3B1, CD40LG, CSF3R, CXCR2, CXCR4, EIF2AK3, ELANE, G6PC3, GATA2, GFI1, HAX1, JAGN1, LAMTOR2, LYST, RAB27A, SBDS, SLC37A4, STK4, TCIRG1, TCN2, USB1, VPS13B, VPS45, WAS
